Source: Rummagene, which extracts columns of genes from supplementary tables. Genes are given as human symbols even where the study used another organism, and not in the table's order.

Genes (14): ARID4B, CHSY1, CYP51A1, ENAH, EXOC6, GCLM, GGNBP2, KLHL24, NEK6, NFX1, NMRAL1, PICALM, RAB6A, ZC3H12C
Column: HEP-75-1402-s001.docx-1-Source_gene
Caption: For detailed materials and methods, please refer to **Supporting Information**  Supplementary Material  Click here for additional data file

Genes (16): ARID4B, CHSY1, CYP51A1, ENAH, EXOC6, GCLM, GGNBP2, GPR75-ASB3, KLHL24, NEK6, NFX1, NMRAL1, PICALM, RAB6A, SOD2, ZC3H12C
Column: HEP-75-1402-s001.docx-1-Gene_name
Caption: For detailed materials and methods, please refer to **Supporting Information**  Supplementary Material  Click here for additional data file

Genes (11): ADAR, DHX9, EIF4A3, EIF4G1, FUS, HNRNPL, KHDRBS1, KHSRP, MBNL1, QKI, RBM20
Column: HEP-75-1402-s001.docx-4-Gene_name
Caption: For detailed materials and methods, please refer to **Supporting Information**  Supplementary Material  Click here for additional data file

Paper: PMC9306806
